Paper: PMC5723687
Source: Rummagene, which extracts columns of genes from supplementary tables. Genes are given as human symbols even where the study used another organism, and not in the table's order.

Column: aging-09-2288-s001.xlsx-Supp_Table_1-Unnamed_1
Caption: were positively associated with inflammatory Δage, whereas the remaining 146 genes were negatively associated (**Supplemental Table 1**)
Genes (440): TBC1D24, CKAP2L, NPRL3, HBD, ARSB, UBE2J1, TOPORS, GLRX5, SPAG9, NCAPH2, MAP4K5, LNX2, RFXANK, SPATA6, DPEP2, CD2AP, VSIR, ARL6IP5, DAAM2, PPDPF, ZNF776, GCH1, DCTN4, MAPK14, CNPY3, PLSCR4, PKN2, PARP9, DCAF12, INKA2, ST6GALNAC4, KCNJ2, DCAF10, ANXA4, HSD17B11, CMPK2, YBX3, PINK1, CCNG2, SEC14L4, ANK1, HAL, ACSL6, PAPOLG, CTNNAL1, DSC2, NEDD4L, CEACAM4, FIS1, FAM53B, JAK3, GABARAP, GABARAPL1, TRIM22, EGLN2, AP2A1, AHSP, BANP, PKD1L3, CYB5R4, RUBCNL, GUK1, NFKBIZ, TRMO, TMEM144, VSIG10, DNAJB2, JARID2, MTHFS, PTGER2, DAPK2, STOM, ARAP2, CASP5, MCOLN1, ZNF701, LMBRD1, DCK, WNK1, FAM174A, SEC14L1, WSB2, SLPI, SNX3, AP2M1, SLC4A1, CIZ1, PRMT2IP, YPEL3, NDEL1, APAF1, PLCL2, KCNE3, THRA, PSME3, GYPC, CISD2, EVI5, ZDHHC2, CA1, PNP, UPP1, RIGI, ERN1, CASP7, SLC25A39, RBMS1, ASGR2, CD1C, TIFA, ZNF160, DPM2, TFDP1, TAB3, ZFYVE27, XPO7, IL1B, RNF123, SGIP1, TMCC3, GRINA, CDYL, PLSCR1, CCNDBP1, CCNA2, TREM1, PCGF5, CDC34, ARRDC3, GPRIN3, DPM1, METTL9, KIAA0513, KLC1, DOCK4, SLC6A9, KEL, CUL4A, ICAM3, SRRD, SH3BGRL3, TLR5, CNPPD1, ABCG2, EIF2AK1, PARP14, GID4, ANGPT1, TNFSF14, OAS1, SLC38A5, GASK1B, PA2G4, DMTN, CYSTM1, FBXL20, SPTB, PI3, MSMO1, SLC43A2, PGM2L1, PDE3B, AFF1, GBP7, ARHGEF12, IL1RN, RNF175, NCOA7, AKT3, OPTN, DUSP3, SIRT1, MBD5, TMEM71, SLC2A1, PPP4R1, ACP1, GSTK1, DOCK5, HDGF, YTHDC1, PROK2, UBE2F, PRR11, ZNF721, BMAL2, ANKRA2, TNFAIP6, BACC1, GPR84, NFIA, TBC1D22B, NRG1, ATL2, DYNLL2, NLRP1, ZFAND5, EIF3B, VTI1B, GBP4, EZH2, CTSB, ZER1, OGA, MYD88, BAG6, SERPING1, CACNA1E, PHF20, BLVRB, RNF10, IFITM1, DEF8, PPP2R2D, SMURF2, TANGO2, GID8, RELL1, IFI16, SULF2, HAGH, SAMD9L, RRM2B, GNAS, CHI3L1, DNAJC6, SLC1A5, ZNF658, SLC22A4, C3AR1, PRDX2, ERGIC1, USP46, PSME4, LUC7L, FLVCR2, MICAL2, AP2S1, SIN3B, IKBIP, POP7, NARF, ENTPD5, ASCC3, SIAH2, CARM1, HERPUD1, SLC26A8, MARCHF3, AKAP19, SLC6A8, IFIH1, RBM12B, FLT3, TMEM156, UBOX5, DHX29, H1-0, LAP3, UBXN6, CDK19, ITCH, AMFR, LEMD3, STAT1, RPGRIP1, GBP1, KLC3, PTTG1, CACUL1, KCNJ15, DAPP1, JADE1, ATP1B2, EIF1B, CPPED1, KLHL22, CD274, SLC39A8, GNA12, GPR146, ZNF586, LGALS3, CA2, VMP1, HP, PIP4K2A, UBE2O, PPFIA1, CLK1, IGF2R, EPB42, TSPAN17, P2RY14, SLC45A4, MXI1, SLC4A10, DEDD, GPRASP1, FCGR1A, OSBP2, TSPAN5, CDH1, WASF1, TM6SF1, CRLF3, GBP5, ARF1, SLC14A1, GRAMD1C, STAU1, GBP6, ANKH, ADIPOR1, CMTM1, ASCC2, HEATR5A, CYB5R3, NFIX, GCLM, CFAP92, FBXO6, DUSP11, BIRC3, PDCD1LG2, ITGA1, TPST1, UBE2L6, DPCD, DYRK3, RAP2A, JAZF1, ZDHHC3, AMPD2, ANXA3, ALDH1A1, TP53INP2, UBN1, TPGS2, RASSF2, ANKRD22, BSG, NFE2, POLR2B, TUT1, CASS4, ADGRE3, TGM2, POLR1D, SHOC1, IFI27, ARSG, GOLPH3L, AKT1, PLEK2, TFPI, AIM2, EEPD1, HEPACAM2, RBM38, ALAS2, CD300LF, TMOD1, RPS6KA5, HPS1, ZNF143, PRKCZ, WDR26, RGS2, WDR89, RALGDS, HSDL2, FRMD3, GSK3A, CCDC125, ZNF44, RAB37, FZD5, SLC25A37, NTAN1, IGF1R, PBX1, ABHD5, KLRB1, LSP1, RANBP10, GCLC, CCNI, MDM2, RAPGEF2, TRIM58, DDX60, RAP1GAP, AMD1, MCOLN3, PPP2R5B, DCAF11, MAF1, RSAD2, TNIP1, PRPF18, HBM, MAP3K20, PARP12, CARHSP1, SIAH1, MIMS2, XK, HK1, SLC7A5, SFRP2, FAM20B, EPS8, TRAK2, AGPAT3, TARS1, RMC1, PGAP1, MYL4, SQLE, IFRD1, EAPP, GMPR, MPZL1, TNS1, UROD, SP140, SELENBP1, EPSTI1, STXBP1, CD93, PIP5K1B, LDLR, RAD23A, SP100, KREMEN1, ABHD2, GFUS, IGF2BP2, KCNH7

Column: aging-09-2288.nxml--Gene
Caption: 448 genes significantly associated with the difference (ΔAge) between biologic age and chronologic age (P<**2**)  Top 25 genes associated with inflammatory ΔageFCGR1AGRAMD1CPNPCD274DPEP2TSTA3KREMEN1SLC26A8ALAS2NDEL1SAMD9LRPS6KA5SIAH1GBP7SIAH2KCNH7DAPK2SLC22A4FAM20BUBE2J1SLC25A37HDGFMETTL9GBP1CD2AP
Genes (25): ALAS2, PNP, GBP7, NDEL1, SLC26A8, FAM20B, FCGR1A, SLC25A37, DPEP2, SLC22A4, DAPK2, GRAMD1C, RPS6KA5, METTL9, KCNH7, GFUS, CD2AP, SIAH1, UBE2J1, KREMEN1, SIAH2, CD274, SAMD9L, HDGF, GBP1
